Paper: PMC6420765 (part 1 of 8)
Gene lists read by software from the paper's tables and supplementary files (Rummagene). Names were converted to human gene symbols, whatever the organism studied; row order is not kept.

Column: 12864_2019_5550_MOESM7_ESM.xlsx-D0_vs_D15-FDR_0_05_logFC_1_protein-coding_genes
Caption: 0.05, − 1 ≥ logFC ≥1 and ribosome-free and polysome-bound data combined (Additional file **7**)  Polysome-bound and ribosome-free RNA-seq data of D0 vs. D15 comparison (FDR < 0.05). (XLSX 3849 kb)
Genes (205): KRT16, PIK3C2B, ACAP1, ANXA2R, SLC2A11, SMIM5, HOXA5, NHSL1, PGLS, AZU1, RPL13, SSR4, CRH, GSTO1, SLC38A8, RPL18, UBB, HSD17B11, MEIG1, FRG1, ARV1, ATP6V0A1, FOXS1, IK, NDUFB9, SERPINB1, HOXC9, ATP5MC2, GHRH, HLA-DPB1, USF3, SPCS1, GRHPR, ARL2BP, LZTFL1, CABCOCO1, RC3H1, BST2, CUTA, GPR183, RNASE1, CETN2, NDUFA1, NID1, RPS15, SRP14, COX6C, CASP8, SMLR1, TUBA1B, PRAF2, JAK1, CBLB, ZNHIT1, KDELR1, INO80B, FAU, ALAS2, RNF40, SOX15, ANP32B, SERPINB6, BRI3, PERP, DIPK2B, ELMOD2, MMP23B, RAB14, WDR83OS, PGLYRP4, CAPNS1, CRABP2, URAD, SCP2, APOD, NDUFB11, SPATA4, DYNC2LI1, SYF2, DHRS9, CCDC174, NANOS3, RAVER1, WHR1, NAPA, ATP6V1E1, NUBPL, HEBP1, RAB11A, COX8A, EDF1, AMH, COX4I1, HPD, ZFAND2B, ACSL3, SUPT3H, ESD, PPME1, CEACAM21, MOCS2, PRPSAP1, MISP, DOCK4, ICAM2, RAB3A, UBXN1, BDH2, AQP8, H2AC8, SPINK4, ATP5F1E, MDH2, PTMS, SLC28A1, DMAC1, COPS4, CD300LG, STX5, ISLR2, HCFC1R1, PBX1, RNF115, ARMCX1, ITIH1, NDUFS6, ERGIC3, PSMF1, CLEC1A, TRAPPC6A, COX5A, PDHA1, ITGB4, C19orf67, TXNDC15, EPS8L3, RPL29, COX6B1, TMEM82, SENP7, TCEAL4, FLT1, SCARB2, MYL6, ZNF91, CD74, ZNF395, EIF3E, TMEM101, SLC12A5, FOXL1, UQCRB, PDE6B, NDUFA2, DIRAS3, ACTR10, LCN12, SPACDR, R3HDM2, KLHL11, YIPF3, EIF1, ZNF622, ARLN, CD7, CIMAP3, TRAM2, ARHGAP4, MRPL2, HOXA2, NTNG2, ADAM18, LAMP2, DECR1, PLIN2, SMYD3, DEFB1, NR0B1, HOXB6, RPS27, KLK6, ATP6V1H, MGST2, SEC61B, MYBPHL, GLIS1, ATP5MJ, LEKR1, IQSEC2, PRR15L, CPNE1, PSME1, MAP3K15, NNMT, B2M, RAB25, KDM7A, C20orf96, COX7A2, SKAP1, NDUFB5, SELENOK, ELANE, ATP5MC3, KAT8

Column: 12864_2019_5550_MOESM7_ESM.xlsx-D0_vs_D15-Unnamed_1
Caption: 0.05, − 1 ≥ logFC ≥1 and ribosome-free and polysome-bound data combined (Additional file **7**)  Polysome-bound and ribosome-free RNA-seq data of D0 vs. D15 comparison (FDR < 0.05). (XLSX 3849 kb)
Genes (2290): TRIM56, TRAK1, ACOT11, KCND3, ADAMTSL5, SYNDIG1L, SYNE3, SHARPIN, PPP1R37, KLHDC1, EPOR, LEMD1, ZZEF1, KEL, BAG1, ALDH1L1, HRH2, SMIM10, ANKRD33, NABP1, ANXA3, CHPT1, C11orf71, ADRB1, MED25, KCNJ3, KLHL17, CLDN18, TBC1D10A, ZNF654, RELA, PROSER2, ABCA8, SEMA3B, SH3BGRL2, FCHSD2, DGKD, TNFSF4, NUDT4, PLD3, KLF10, KCNJ2, ADAMTS7, CHST1, SP100, CD82, PPFIBP1, LAYN, C15orf62, DACT2, TINAGL1, SMAD3, SOWAHA, LONP2, SLC9A9, LRRC27, TRDN, FBXW4, DLK2, UACA, TPK1, SEMA6B, PRKCE, GADD45G, PGAP6, ARHGEF12, ATN1, SMYD2, CFAP43, TBL2, PLK2, WNT2B, FGF11, RNF103, CTSD, DIO2, SOCS3, NCEH1, ZFPM1, PRDM6, SFRP5, KCTD12, D2HGDH, EIF4EBP3, ARID5B, FSTL3, PNRC1, RAB33A, ZSCAN18, RELL1, IDUA, HABP4, UBE2B, KLB, PTPRR, PLAC8, NME3, CEBPB, RBFOX2, ROBO2, THBS3, CPZ, CASKIN1, DCDC2, WIZ, C2, AKAP13, LEAP2, DERL3, MBTPS2, CRISPLD2, SRGAP2B, EHD1, ZCWPW2, FOXO4, STX10, CHSY3, RSPH14, ALAD, DENND2A, ANKRD63, VPS37B, PIM3, KRABD3, CD163L1, HID1, CLHC1, SERPINA10, CDC42BPG, THEM6, ADCY9, RGS6, LGMN, SLC60A1, SHISA2, ATP2B1, MAFK, SFN, KCNE4, LDLRAD4, NGRN, WASHC1, SYDE2, SLC13A2, SAMTOR, TRIOBP, TPCN1, KHNYN, CLUL1, UBR4, PLK3, KCP, SPTLC3, ASAP1, EGF, BDKRB2, UNC80, KCTD18, ZNF362, MS4A10, MROH6, EVI5, DCLK2, EPHA6, PJA2, MAP3K11, PNMA3, SLC25A30, NOD1, BCL9L, MAP2K2, CPTP, PAG1, SPN, EMILIN2, PNPLA7, ABHD16A, PDGFD, DENND2B, TAPT1, B3GALT6, CALB2, CLEC2D, CSF1R, AGBL4, EXOC3L2, MAPK15, CORO7, MBD6, TMEFF1, CDHR5, ETFRF1, GDF7, LMTK3, PHYKPL, NATD1, RGS14, HDAC9, CXXC5, SNPH, IGIP, AP2A1, TCEA2, TMCO4, DUSP19, MAMSTR, MEGF6, ABLIM2, SIX5, PPP1R3D, TMT1A, NCKAP5L, ARHGAP40, AGAP3, RIN1, UBR3, ACTL8, MXD4, SSC4D, FAM43A, PANX2, ASIC3, BRAT1, ESRRA, FAM110A, ADARB1, USP30, POLN, GRHL1, ELN, COLGALT2, INTS1, USF2, CYP24A1, NLRP3, CUL9, CES2, TSC22D1, FTH1, XCL1, BCAR1, PPP1R3E, FES, DUOX2, SRCIN1, RBCK1, GCGR, FURIN, INPP5A, HMBOX1, GPRASP2, GPAA1, DMTN, ITGA3, CIZ1, GPSM3, PIERCE2, APPBP2, AGER, KRABD2, GDF10, SLC35D1, TLE5, MERTK, IL33, CCDC33, TNFSF10, MYH2, SIX1, ATP1B4, PABPC4L, KCTD21, ELK3, TCP11L2, SPPL2B, IRF2BPL, AEBP1, FBP1, FSHR, NBPF14, SRR, BBLN, BRD1, AFAP1L2, HR, NAT14, COQ8B, ZNF469, PKNOX2, TNS2, ZNF213, CTDSP1, BTBD2, RAB7B, CHN1, ASIC4, TP53TG5, PCDH9, ANKRD33B, SOAT2, ZNF148, CNTNAP4, GOLGA3, HLF, RAB32, KAZN, SATB1, LYPD6, TMEM185A, MYO18A, EMC6, EPM2A, SORBS2, NR3C1, SMCO4, NUBP2, MXRA5, ADRA1D, ANK2, DISP1, SLC4A2, SPSB1, ATG2A, C11orf68, GDA, MSR1, OTOGL, TMEM74B, CTSO, QRFPR, HBEGF, MINAR1, LST1, TMEM200B, HEXIM1, PNPLA2, GUCY1B1, TCTN1, RP9, PPP1R35, CAPN15, CREBRF, CTU1, DUSP3, ACTR1B, ABCC3, ZNF2, LVRN, ITGA11, NUDT22, CELSR1, RNFT1, MAPK8IP3, IFIT1, TMTC1, LRRC56, KBTBD12, TTLL3, STRA6, GXYLT2, SLC34A2, ZNF777, ACSL5, PTPRU, MGLL, AOC3, ADCY10, RALYL, ZNF385D, PSMD9, MFNG, LRCH1, CCNB3, RNASEL, SOX17, PAPPA2, MBLAC1, NOS2, ENGASE, FAAP20, BCAP29, CPEB2, PLXNB2, GPR87, TOM1, DKKL1, PYGO1, NEK7, KLHL31, TRAF1, SYDE1, NME5, NFKB1, E4F1, ALDH8A1, PRRT2, ZBTB42, MYO15A, IGFN1, ACOX2, LCAT, HIC1, RUNX1, MYADML2, RHBDF1, UCN, SH3RF3, SUSD2, CLUH, ZBTB46, TACSTD2, CSF1, CCS, STK11, PRDM11, SLC25A12, PPP1R12C, FBRSL1, PROC, GALK1, SERTAD2, KCNE2, PHRF1, TUT1, GPR132, ZC3H3, FGF9, NPDC1, RABL2A, EHD2, EFNA2, MTSS1, MB, PIGP, TLE6, SLC22A17, ELFN1, KLRD1, VASN, HMCN1, ZNF653, SLC22A7, KIAA0513, ZNF487, DEGS2, TRADD, CAST, GLIPR1L2, SH3GLB1, KALRN, DNAH2, CRHR1, GLRB, IFIT5, DUSP28, CST6, PDLIM2, TMEM123, GPR135, DNAJC5G, FGF7, IL18R1, CLIP1, WTIP, GPRIN3, ARRDC3, LYPD3, ZNF641, LRP1B, WDR31, HERC1, VPS9D1, BOLA1, AIP, PCGF5, SLFN5, PLOD1, PCDHGB7, CFAP70, ASB16, TUBGCP6, TEAD1, EPN3, ROM1, IRAK2, TRABD, HDAC5, CPVL, TMEM86B, ANO8, PNMA6A, PARM1, KIF19, TXNDC5, RGPD1, ASAP2, SOX9, KCNN2, FBXW5, FHIP1B, CXCL16, CC2D1A, HAVCR1, ZNF117, ADAT3, CLDN9, XRN1, RHOT2, ZBTB22, SSPN, CFAP53, LRRC73, CBARP, MICAL3, MAU2, P3H2, ADD1, ARHGEF3, GDPD3, NBPF9, CRTC1, HSD17B8, ZNF335, PITPNM2, GFOD1, KCTD11, LRATD1, MAPKAPK2, MFN2, NDUFA13, TRABD2B, MDFIC, RILP, PANK4, BZW2, NDRG4, HUNK, NR1D1, MMP11, REPIN1, C1orf159, ZDHHC1, EYA1, SDHAF1, NCOA4, BMI1, PDCD4, GLIS3, MZF1, LTBP3, ARSD, ETFDH, GPER1, DPP4, TPRN, COQ8A, PEX11G, TGFBR2, MAGEH1, MOV10, CCDC102B, TICAM1, SKAP2, ZFTRAF1, SLC22A31, PIGQ, CCDC102A, SPTB, DNASE1L1, IRF1, CIMAP1B, CA5B, C7, WSCD2, MED15, RAB5IF, HS6ST3, FOXP2, ZDHHC14, VIT, TMEM132E, FPGT-TNNI3K, ZNF280D, FAM50B, FIGN, SCD5, ANKRD36B, LCA5, GJB6, DUSP1, PCDHGC3, NFKB2, DUOX1, UPB1, LRP3, PSD3, PPM1K, PAQR6, BMPR1B, ANXA4, CDKN2D, PGCKA1, CABLES2, RSPO1, C15orf61, MAP3K7CL, PLPPR3, GNA11, SLC16A6, VEGFD, ANO9, TNFRSF1B, FSCN2, MCHR1, MECP2, XCR1, IRS2, SCARF2, NOTCH2, MUC20, AMZ1, SHANK1, CANT1, HPSE2, CEP131, LPXN, GPR157, PELI3, CFAP144, VIPR2, AHNAK2, LRRC4, APOBEC3H, MAP1S, SBF1, EXD3, RELT, IFT70A, MAMDC4, CSGALNACT1, VPS16, GRN, CYP39A1, KCTD13, PSD2, FASTK, NFATC2, SPDEF, CREB5, PLCB1, LGALS8, CTBS, STUB1, MICALL2, TBC1D10C, PABPC5, COL13A1, ANGPT2, DAGLA, TBX19, SERINC2, CYP51A1, GALC, CCDC146, CCDC85B, CARNS1, PLCL2, SARDH, CCNG2, ABHD8, SYTL1, DUSP5, MAP2K7, MAN2C1, GNG7, TMBIM1, ABCG1, TMEM100, SLCO6A1, ELF3, ADGRA2, ZNF624, FCHO2, PCDHGB6, GCHFR, CEP170B, ETV2, NT5E, DDN, ABCC6, SRGAP3, ZNF497, MAFF, GPR155, ZSCAN1, ANKS4B, FBXL2, SSH1, HHLA2, GPC6, GAS6, GAS2, TGFBR3, ADAMTS1, EFEMP2, RGS12, NBAS, ADAM8, MRC2, ZFYVE19, IRF8, ZNF439, ZKSCAN8, FADD, LRCH4, DNAH10, SYT7, TMC8, BAZ2B, SPATA20, CUL7, KLRF1, TADA2B, IGFBP1, PSPN, ARHGEF1, ZBTB41, BRF1, PHPT1, MCEE, RABL6, RAB27A, NDUFA3, HDAC6, MOG, MPPED2, HYI, PDE1A, PKIG, ERG, HDAC10, PRXL2A, B4GALNT4, TMEM184B, CRAT, ATG9A, OPRL1, TOGARAM1, AGO4, P2RY2, TRPV3, AMIGO1, SELENOH, MEIS3, TMEM50B, SLC39A8, NUDT19, CLK3, RGS16, ZNF608, CDK16, KIF13A, SLC25A47, TSC22D2, AJUBA, GPCPD1, PDE1B, FOXJ2, MTTP, TTYH3, ZSWIM8, OR7D2, TGM1, LMNTD2, DUSP10, AHRR, SLC27A1, KCNAB2, FBXO6, MYH11, CAVIN2, RPS6KB2, INF2, FAM131C, SYNPO2, ACMSD, TNNI3K, TXNDC11, THSD4, SC5D, PDGFB, SCARB1, NELL1, SELENOO, ART3, PCMTD1, GREM1, HYPK, SLC39A2, FREM2, SMARCA2, ATP1A2, LEPR, ELOB, HAS1, EXOC3L1, CEACAM1, HPN, PADI1, AMPD2, DSCAML1, SCML1, FAM13C, TMEM120A, MAML3, NF1, RGPD5, ZNF343, DRD1, SLC35E1, NT5M, ST8SIA2, DCP1A, PDLIM7, IAPP, ADCY5, KRT7, FGF1, POLRMT, EHD3, RGPD2, DCST1, SH3GL1, TBC1D20, ADGRG6, PLEKHO1, MYPN, GRAMD1B, NFYC, GET4, FNDC5, TUBG2, CEP126, PKIA, MROH1, TRIM29, GINM1, GPR35, TMEM109, PPM1F, SH3BP1, WAS, ACAP3, NXPH1, EVA1A, RBMS1, MAGED1, PPFIA2, TRIM47, ZNF750, NTN5, AFAP1, ADAMTS17, CHIC2, RTL9, PEX11A, SCN11A, POLR2F, NRSN2, CACNB1, TCAF1, SLC5A12, APLP1, FILIP1L, SBDS, GDF11, REV3L, HIVEP3, BICRA, CASKIN2, SLC30A2, CFAP58, KCNA4, LONRF3, RIPOR2, LRATD2, SARM1, CPED1, COL18A1, KCNC3, CPEB4, NUDT18, TESK1, RETREG1, SLITRK6, GP1BA, SAR1B, TXLNB, STS, RNASEK, FGF10, CNNM1, DYRK2, STARD13, PDE10A, DKK3, FRZB, PFKL, NKIRAS1, SLC12A4, SLC22A5, COG6, ABCG2, MPZL2, NUMA1, LPIN3, PLA2G4F, TNNI2, SOX7, CSNK1G2, ZBTB7C, CCDC191, ZDHHC8, LNPEP, ADRB2, SCN2B, SNX21, METTL24, SLC46A1, APC2, SAT1, ADRA2B, BCDIN3D, STX11, B3GNT9, B3GALT4, PXK, FAM110B, LDOC1, C1QTNF6, ARRDC1, GCNA, SORBS3, KCNJ11, APBB1, SLC1A4, TAPBPL, FBXO8, MRI1, MTERF2, ST6GALNAC6, LMF2, AP5B1, ZNF853, COL6A6, PALMD, KIF13B, ABCA5, MTHFR, MYOM3, AMOTL2, RTL8A, ZBTB5, C3orf70, IDS, ECHDC2, LRRK2, THAP3, DNAJC15, SLC35E4, NIPAL2, ISG15, DGKH, LPIN2, CDKN1A, KRT80, LRRC4C, NCR3LG1, SOWAHB, NME9, TRPV6, ANKMY1, MINDY4, TRMT2A, KCTD16, ACBD4, ZNF823, ZNF25, MYOG, LRRC10B, ST3GAL4, SMTN, RGN, EFCC1, C5orf24, LRRC8C, CAPN12, DRC3, LOX, PRICKLE4, SBK2, MICAL2, CPT1A, FYCO1, ZNF324B, TMEM178A, ZC3HAV1L, MVB12B, TMEM175, TACC1, SDR39U1, DGAT2, OLFML2A, AIFM3, WDR37, CHST3, C17orf107, TSSC4, SAMD14, MLLT6, ACP2, GBP3, CNPY1, ANKRD65, MTMR11, CYSRT1, ERF, KCNJ14, MAF, SERP2, NISCH, MED13L, B3GNT8, RGS5, CDC42EP3, ZNF385B, SLX9, RDX, FAM167A, RNF180, NRL, ZFYVE16, SOD2, CAVIN3, SLK, C6orf141, GREM2, MKNK2, EYA2, HECTD4, CHERP, MED16, DGAT1, SPACA9, UNC5CL, TNXB, TMEM79, EPHX2, SLC43A2, LGALS2, PLXDC1, STAC3, DCAF6, HOXC13, EPB41L1, AK9, CCDC159, MGAT4B, SDK2, KIAA2013, SLC16A14, PROS1, SULT1B1, LRRC17, BMP7, CA3, TUB, MED12, RAP1GAP, LPP, MYO9B, ERV3-1, FANK1, B4GALNT3, SCUBE1, SH3BGR, ABCD2, ST8SIA1, TCAF2, MBOAT2, SCAMP4, RASSF1, PPP6R1, SLC24A3, ARFGAP1, PCBP4, TMC6, TLN1, TNFAIP3, TMEM144, GLIS2, SIRAL2, CYP11A1, DENND1B, NFIB, GATAD2B, LRFN1, SLC6A4, SLC36A2, GPRASP1, PTPN21, FMO5, ID4, TMTC2, VSIR, MXD3, ENKD1, BTBD9, SLC25A45, TPPP, MCC, ITPKB, IRF2BP2, KIDINS220, C8B, TNFAIP1, SLC28A3, CCDC62, TNFSF13B, PPP2R5B, TMEM222, PLEKHA2, DNAJC27, HHIP, KCNQ5, PMM1, CKB, AGPAT3, ACOT2, DNAH6, DENND3, IQCK, DDC, INPP4B, GLDN, KIFC2, RPS6KA3, CBX7, PLB1, CFAP46, RBM5, SPOCK2, ACO2, LIPH, NOL4L, SHC2, ADAMTS13, TSKU, RAB43, TMEM184A, AK8, HGS, FBXO4, PCNX3, AKAP9, ZNF219, DPYD, ZBTB4, ZC3H6, PCSK6, SPMIP8, FAM171A2, IRAK1, GDF15, S1PR3, PKDCC, TBC1D10B, HNF4A, BMPR2, CD47, SERPINE3, DNHD1, ENPP4, ZFHX4, PHF20L1, AP5Z1, PRKN, BACE1, FSCN1, PTCHD4, ABI3BP, GOLGB1, P4HTM, MOAP1, ABHD11, SDC1, STOML1, FOXJ1, AFF3, GSDMB, SEC31B, TBX4, ACVR1B, C2orf81, ARHGEF37, CLPP, SFMBT2, CDK14, PTOV1, NOTCH4, RAB24, PTPN18, HYAL1, SMIM3, SOBP, UBE2H, CEP112, A4GALT, LZTS2, ST7, NRBP2, PXN, MBD3, ZNF440, CCDC30, FZR1, KAT2B, DDA1, PDK4, WIPF1, THPO, KANK4, TRAF3, ARK2C, TYMP, TECPR1, HDHD3, SYNJ1, SIRT4, HCN1, UBAP1L, AP1M1, CSRNP1, TMEM255A, LAMA5, TMEM151A, TSR3, RHOQ, SLC5A7, MAGEF1, THSD7A, TNFSF15, MBD5, DAB1, TTLL1, CMTM1, SMAP2, ENDOV, CHAD, KLHL22, PIEZO1, DGCR6L, CHST12, TEK, WNT9B, SH2D3C, SESTD1, OXER1, CTBP1, UTRN, SLC4A4, SAXO4, TGFB3, ARHGAP8, BNIP3, EPHA4, C2CD2L, SZT2, CYP3A5, CAB39L, CPAMD8, YIPF2, SEC14L2, CPLANE2, H4C16, EPO, B3GAT3, ALOX5, H1-0, PCDH12, KCNJ12, OPN3, ANKH, PNMA8B, DYNLT5, TSPYL4, PLEKHH3, DVL3, PKHD1L1, DYRK1B, SSBP2, SRGAP2C, GRAMD4, WASF1, RASGEF1C, LGI1, NGEF, USP35, VWA7, BTBD19, UNC5B, FTCD, GLI3, GALNT5, P4HA2, ACAN, SPSB4, KCNJ8, BOD1L1, SH2B1, BCHE, PHEX, ABCA1, SORCS1, ADAMTS3, NAV2, EPOP, ZNF414, ERICH2, ENTPD4, ABCC2, CEBPA, CCSER1, MIDEAS, CXCL17, CDK19, GRIA3, WHRN, LAMTOR2, CDKN1B, FAM178B, ZNF205, CCR7, TDRD6, CD200R1, LTB4R, BOC, ITGB3, ALG9, MAP2, HOMER3, ANKRD54, NKPD1, RNPEPL1, BRICD5, CHST11, UBE2J1, MAGI3, XPR1, RBM33, CLK4, GATA2, ZFYVE27, LRPAP1, TP53I11, SELENOM, NCK2, GFRA1, PITX2, ELMOD1, LPCAT4, THBD, ZNF358, CRLS1, POLM, ATP11A, PKD1, S100Z, KLC4, RNF223, PPARA, TMEM94, ECSCR, PLCL1, ALDH1A2, SGCD, AKR1C3, DNAH1, CAPN10, SLC3A1, DNAJC22, FBXO9, DENND6B, MMP14, HSF2, TSPO, SAMSN1, SIAH2, BCL2L2, GPR158, SLC9A3, KCNE1, TMIE, RNPC3, NCKAP5, PAX3, MAZ, TPRG1, PLIN1, RASSF7, MIGA2, FAM161B, MYH9, RAB40C, NECTIN2, PLEKHM2, MUC16, ARHGDIA, CYTH1, FKBP8, EID2B, PIWIL2, ABCD1, PMFBP1, CACFD1, ST6GALNAC4, FLT4, ILDR2, INCA1, SGK2, NDNF, EPB41L4A, BCL6, DNASE1, BLCAP, COL6A1, ITLN1, LY6K, EGFR, IFIT3, FAM241A, ALPK1, MAST3, SOX12, MTURN, ABHD15, NEGR1, CCDC124, CHRNA4, RSPH3, DMWD, SLC25A41, ADCK5, CILP, POMC, KLHL38, SCRIB, GRK2, SPAG17, CD99L2, FAM168B, DYNC1I1, LAMB3, MAST2, UBA7, IL10RB, SLC27A6, SLC25A42, LRIG3, ARAP1, MGAT2, TMEM117, PRR5, UQCRC2, SPARC, USP47, STK40, IRF2BP1, PRPH, LNPK, ITPRIPL2, GPR162, GUCA1B, DUSP8, NOS3, RAB27B, LSMEM1, OR2H2, TBX18, GUCY1A2, ZBED6, CIAO3, KIF7, TTC34, BCORL1, LRP5, TLN2, IQUB, RSRP1, NELFA, AFF2, COBLL1, PRR7, DNAJB4, ITGA10, RABEP2, HERPUD1, LURAP1, ZBTB47, UPK3A, ZNF787, LAMA2, WDR88, TMEM98, TTC3, DIO1, ARPIN, JMJD4, CALHM2, FBP2, ZNF517, PCED1A, TMEM160, EFCAB7, SLC2A8, ZHX3, DPY19L2, NAV1, CTIF, ISM1, PFKM, NYNRIN, CD300A, TMUB1, S100A1, SETD1B, SEMA7A, OTX1, APCDD1, PITPNM3, LURAP1L, PCDH7, LRRC14B, NAA60, OPLAH, CDX1, PCSK1N, STIM1, GRAMD2A, ANPEP, CATSPERG, CLCN6, FAM219A, TEX264, RASL12, KCNAB3, ATP2B2, MAN2A2, ABCA4, MACROD2, C19orf47, PDE7B, FAM168A, DNAAF9, ERBB4, CYP2J2, SGTA, BTG2, IFFO1, ABAT, AKAP6, CD247, PAQR7, CYP26B1, TMPRSS6, SLC25A27, NPC1L1, SIDT2, ADAP1, VEGFC, ALKBH5, APOBEC3G, INKA1, OXLD1, RIT1, MAP3K10, PTPN20, NEURL2, SNAP29, KCNJ4, COG1, NCOR2, LIPE, ZNF441, NR2E3, SLC10A3, NFATC4, LRRC20, PDIK1L, LY6E, ATG16L2, ZNF546, BCAT2, FAM219B, PRKACG, INSIG2, TNIP1, CDRT4, ATP2A1, SLC26A11, DNAJB9, IL11RA, ZER1, NMNAT1, TRIL, LINGO3, ZNF865, NINJ2, CTSE, ARHGAP30, CNOT12, EFHC2, DAZAP2, KLHL32, METTL26, MELTF, BBS5, CDH17, RAB9B, ALX4, ARL4D, FAM8A1, OSGIN1, NICN1, DIXDC1, AGBL3, DISC1, MAP1LC3B2, ALDH5A1, CADM4, TACC2, SLC25A34, AMACR, CSPG4, PACS2, PARP10, FOXO6, LRRN2, SHB, FAAP100, ADRA1B, NAPEPLD, TLR4, GADD45A, BCL7C, IQSEC1, PHC3, SHBG, FUT6, CEP290, DLG4, ACADVL, TP53I13, PTPRH, IGSF10, PLA2G4C, RFX2, ALDH1A1, ANKZF1, RSPO4, IQCE, TM4SF4, ANKRD34A, ATP8B1, LOXL2, NR4A3, PCSK4, RCN3, ORAI1, PPP1R15A, COL6A2, LMO3, RERG, NREP, COL27A1, LIAT1, ENOX1, PLXNA3, LCA5L, PRRX1, CPEB3, GOLGA2, HECA, CPM, NFIA, ARMC5, EMID1, HTRA2, TMC4, DSC2, SKIDA1, GSE1, ADH4, HTR4, SLC23A1, UBXN11, ITGA7, NINL, CDC42EP1, PIDD1, AKT3, SGSM3, H2BC11, XAB2, SYNGR1, PCDHGB4, IRGQ, SGIP1, RNF215, REM2, ANK3, TMEM25, POLR2L, NBEAL1, HDIP1, MAN1A1, TMED4, SUN2, USP20, PFKFB4, CCDC85A, TMPRSS4, MNT, AOC2, RRP8, ELFN2, GNAS, NFIL3, TLE2, PHF1, UTS2R, RAD9B, LRRC41, RAD23A, ZNF276, TMPRSS3, CAMTA2, HSDL2, HTR1B, APOA1, SLC45A4, RUSF1, LAMP3, WNT7B, ALS2CL, SMOC1, WHAMM, RFTN2, SNAP91, PPARD, MSANTD1, AGXT, FAM53B, TMEM161A, CITED2, TP63, TMCC3, IFT140, ABCA7, TMEM134, ASAP3, SLC16A4, COQ4, NSMF, MEGF9, PARVB, CBX8, GLI4, ISG20, PITPNM1, PHKA1, OGDH, ERN1, CFAP410, EPHA2, ZFPL1, PLCE1, NXPH2, CSDC2, ZNF598, PAK4, FZD10, ADCK2, ADORA1, RIOK3, ZNHIT2, PCOLCE, FAM193B, MOXD1, BEND7, JMJD6, UBOX5, PLEKHN1, PDZRN4, SELPLG, LNX1, EFS, GJB2, SHROOM1, PROX1, YJU2B, EFNB3, TMEM259, LCOR, ATP1A4, VPS35, TBC1D2, UCP3, PALM2AKAP2, APOLD1, ACHE, FRK, HEMK1, PSKH2, ZNF785, TDRD3, KATNAL1, OGFR, WDR24, BIVM, WDTC1, TNK2, SSC5D, REXO1, STAP2, TRAPPC9, MAP9, EHBP1L1, NUPR2, WDR81, B4GALNT2, FBXL14, TEKT2, WBP1, SMAD7, LGALS3BP, LRRC75B, HCFC2, AQP3, P3H4, TECTA, UGT2B11, GGT5, RETREG2, ATP7A, EPM2AIP1, IGDCC3, BEAN1, ANAPC2, FGF16, ZNF500, FKBP9, AMY2B, DHRS4, COQ10A, AQP5, PCDH17, EML2, DNAI3, GRIN2A, RAB11FIP3, CACNG6, ZNF599, CCDC8, TMEM51, DMGDH, NEIL1, TMEM132C, CLDN15, SPRYD3, TMEM107, NDUFC1, KCNV1, TEKTIP1, ABCB9, NAB2, ZNF672, SLC9B2, ANKS1A, C2orf72, TTLL11, PPP1R3G, SLC2A2, RNF217, STX1A, CRY2, IL1RAP, AURKAIP1, ATP13A5, HACD1, BCL7A, TLCD2, LRP2, MROH7, RUNX1T1, PRRG3, IL6R, NIPAL3, EPN1, TRAPPC5, PRX, FAM124B, DCT, CCDC17, ATP10B, MID2, FADS6, POU6F2, MGAT3, CYP2D6, SLC20A2, DVL1, FGL1, FOXA1, SLC66A2, ATXN1, CDHR2, F2, DBNDD2, SCAND3, CUX1, CHPF2, FAM171A1, TMEM132A, SLIT1, EGLN3, WNT3, RHOF, CUBN, ZBTB45, FCSK, SCAF1, ESRRB, ZNF628, SQOR, ARSA, TMEM54, MFAP4, BEX4, ATP7B, ST3GAL2, FASN, SUSD6, LIG4, HOMEZ, SLC16A11, WT1, RTN2, UNC79, RABGEF1, LBX2, OPTN, IER5, CSK, INMT, KMT2E, ZDHHC11B, GYS1, GGA1, SYT10, RNF144A, ALOX15B, SBNO2, CEACAM19, SH3KBP1, DYRK3, IL17RC, ZNF23, SGSH, NDFIP2, CDADC1, PMEPA1, FERMT3, B3GALNT1, HERC2, CYB5R3, FAM222A, NLRC3, GPR78, BTG3, KCNH7, OGFRL1, RAC2, ZNF579, PLA2G15, MROH8, OSBP2, ZNF837, DSC3, PRICKLE3, SYCE1L, PRNP, KIAA0319, L3MBTL4, TBX6, ABHD14A, TIGD5, EYA4, DENND5B, TRIM52, GHR, KCNH3, ABCB4, UNC13D, HSPA1A, PDE1C, EPHA3, ZNF319, PLD6, PPP1R9B, STN1, SAC3D1, ARHGAP25, CD37, TRIM16, SULT1C2, ZNF846, FLYWCH1, SULT2A1, ZFPM2, BEX1, PDE11A, HTRA3, PTK6, APBA3, SCAPER, TMEM115, IQCJ-SCHIP1, CYP2E1, RXRB, TLNRD1, LGALS9, GPR20, SIK1, ELL, STOX2, KIAA0232, CHRM1, SLC25A18, ELF5, SLC16A8, IQCN, PRKAG2, KIF26A, ARFRP1, MAPK10, ZNF516, CADPS, OVGP1, PRICKLE2, CARD14, MTMR3, LZTR1, TSPOAP1, GIPC1, TMEM263, CASTOR1, KLHL27, ANKRD44, PRCD, ATP13A4, RDH16, ZFP36, KCNG1, LEPROT, PDE3A, ZBTB7A, DDX24, TFAP2E, ZNF629, ZFP30, SLC12A7, INPP5J, CACNA1H, TRIM17, ZBTB7B, THAP2, PLEKHM1, NEURL1, SLC26A7, MINDY1, SCTR, METRNL, REX1BD, ZNF800, ANKRD13D, TYK2, ESR1, IL2RG, CBX6, MOB3C, SLC38A10, FYTTD1, KLHL21, P4HA1, PBX3, N4BP2L1, SYCP2L, IRF7, KCNQ3, TIGD1, ARHGEF16, EBF3, FH, LRRC3, ATG9B, RHCE, CCDC85C, SCYL1, TEX22, ITPKC, NAPRT, COL23A1, PNCK, SLCO3A1, CRADD, PRDM8, TIMP2, TSPYL2, C22orf23, BAG6, ABTB2, ULK1, GNPTG, KNDC1, ENTREP3, SPATA25, TERF2IP, FAM43B, DZIP1L, ZBTB20, XYLT2, AKT1, DNALI1, SIL1, FCN3, HAGH, NYAP1, SERPINF2, LHFPL2, HSF1, PLEC, MRTFB, SLC25A37, MBNL1, CREB3L3, CLEC4A, ZNF710, NKD2, NOTCH1, MYO9A, ADCY7, RNF14, DNAH9, IDH3A, CHRNG, CIC, PINK1, CLBA1, SNORC, SERTAD4, ITIH2, WNT9A, CUEDC1, SDF4, NLRC4, GABBR1, CSAD, BTG1, NFATC1, SLC75A1, CDIN1, VMAC, PRTN3, LRFN4, APOA5, CCDC106, DENND4A, SETD7, TMEM38A, MATCAP2, PPP1R3A, TMEM129, ULK2, ODF2, FBN1, PLCD3, ZNF518B, GASK1B, PPEF1, BAIAP3, TMEM106A, DCST2, CGB7, PIP5K1C, COL8A1, GAS2L1, RAB12, DOT1L, HOXC8, BMP4, ATG4D, ARMC12, RNF152, PCDHGA10, SIAE, APBA1, PSD4, DOCK6, JMJD7-PLA2G4B, SECTM1, NRIP1, ACOT1, JUN, GMPR, PACS1, CRACD, TMF1, MAEL, SLC1A6, MAOA, SHISAL1, LRFN5, PIK3IP1, FOXP1, KYNU, ERCC5, HIC2, THAP7, IFITM10, LOXL4, PTGER3, DDX60L, NPAS3, GNG8, CAND2, IRF9, RALGDS, MIB2, RUNX2, GOLGA4, ADHFE1, DUSP9, FAM174A, STARD8, TLCD4, ZCWPW1, CBLN3, LRRC43, FRS3, ISLR, RCAN1, SCMH1, TRPV2, FOXF2, ESPNL, NBPF15, INAFM1, VPREB3, PARP3, TSPAN11, BICC1, SDC3, WNK1, TTYH2, MSLN, ZNF396, PTGES2, APBB3, HAGHL, SLC39A13, CD22, DDAH2, GBP2, PEX6, AGRN, C3orf18, PLEKHG3, FAM227B, PPP1R3B
